Paper: PMC3199868
Source: Rummagene, which extracts columns of genes from supplementary tables. Genes are given as human symbols even where the study used another organism, and not in the table's order.

Column: 1471-2407-11-334.nxml--Gene_symbol
Caption: more difference in mRNA level and p value cutoff (0.05) are presented in Table **1**  Differentially requlated genes in MCF-7/DOX cellsEGFRTWIST1MMP9PLAUTIMP3CDH2CDH1
Genes (7): CDH1 PLAU CDH2 TWIST1 MMP9 EGFR TIMP3
